Paper: PMC10104878 (part 11 of 99)
Source: Rummagene, which extracts columns of genes from supplementary tables. Genes are given as human symbols even where the study used another organism, and not in the table's order.

Column: 41419_2023_5788_MOESM3_ESM.txt--Unnamed_41
Caption: on five independent GBM expression datasets for all the human TFs [33] (Supplementary Table **S2**)  Supplementary Table S2
Genes (1068): CLPX SLC19A1 FYN SLC25A11 GFRA4 MVP TFAP2A DCT HNRNPU RGPD4 HPS6 MAP3K4 ZNF24 HMGXB4 ZNF227 CEL MMP2 ZNF599 ADRA1B NKX3-2 ZNF507 HECTD1 MED13 CHD7 GPR173 DLG2 REL IL17RC WASF3 WDR62 FGF16 RASAL3 KIAA1549 IL12RB1 ING1 TXLNG OTUD6B NIPSNAP2 SGF29 CLDN9 ZNF223 LMO2 HOXD9 MRPS15 MME PYGO1 IAPP TCF12 BLCAP ARHGEF15 DDX42 RUNX1T1 TEX101 GPR137C GYPA SAMD10 KCNJ3 DGKZ ID2 KDM1A SIGLEC9 ARSJ SLC27A5 CIZ1 OTUD7B ACVR2A E2F4 SLC35B3 CC2D1A FAM89B PANK3 ZNF564 CRP EFHC1 MSH2 PRRC2A TBX1 ZNF714 MLLT6 MYCBP CCNB1IP1 POU6F1 PLK4 PLEC AUNIP SLC2A5 TATDN1 SCML2 KMT2A RSPRY1 SLC38A6 PRKAA2 ZNF510 H4C3 PDPK1 C5orf24 ACSBG2 FOXH1 TSPYL5 CHST10 NDE1 STH RNLS KCTD3 JAG1 ZNF177 ANXA9 TAB1 LCP2 CYP4A11 PRPF38A GDAP1 TMEM145 GRIK4 ARHGEF9 SCRIB ARHGAP33 RARG ZFP90 ATAT1 MIDEAS USB1 AATF KIF21B FMR1 PELI2 CLASP1 BEND5 HLA-F GPA33 RTN4RL1 FOSL2 SLC26A3 PLPPR2 GPRIN1 APBB1IP STK36 KLK2 NXPH4 DSC1 HDHD5 RBM10 PLEKHG4 TWNK UBE2G2 PDLIM5 BFAR NCF2 ESPL1 ZNF738 DMXL1 SPHK2 SUPT4H1 ZNF319 PDIK1L TNPO2 ZNF454 MRC2 GRIN1 ZNF433 PLA2G6 UGT2B4 ZNF766 ZNF772 KCNMB1 NOX4 TPD52 ZNF629 C19orf18 CARD14 ZFP62 IRF4 G3BP2 PPP1R14D SELE SPON2 TUBB C11orf16 GRB10 AKAP8L MAGEC1 QRICH1 NDRG4 NCDN PMEL PHB1 CNR2 ELOVL2 SARM1 CEBPB PPM1J SLC19A2 NUBP2 MTA2 CCDC70 RAD52 SLC7A5 TRERF1 GRIN2D ZNF280B VGLL2 ATAD2 KDELR2 ATP8A2 ECM1 CTSG STOX2 KCNE3 KRT75 NWD2 SOX21 DYRK2 CLK3 HOXA10 GYPB CHIC1 GATA4 OOEP CD79A INA RALBP1 CCR5 LSM5 CENPC PRDM5 SYNPO2 CDC34 KLF5 EIF4A2 AMPD3 HOXB3 MARK1 C16orf46 NAA16 FBXO9 SLC22A1 ADAMTS10 MSTO1 EPOR NFE2L3 PRSS27 FABP1 FOXC2 FGFR4 RFXANK PDIA5 NPAS3 PLAAT2 KDM4B ARHGAP30 TMEM31 UBQLN1 NPRL3 PEAK1 ING5 ENTPD2 SPN GNRH2 EI24 TINAGL1 AVPR2 ZNF329 POU3F2 KBTBD11 DOLPP1 SLC39A14 ATF1 TDRP AGPAT4 SND1 ACTG1 TACR1 CASP8 CGB2 GAS2 APCS LRP5 OSR2 MAN2A2 PRSS33 TNFRSF1A LCE1D PGAM2 APOBEC2 TMED1 ROM1 ANKRD13B SALL2 HSD17B1 TMTC1 ELP2 ABCB1 GATA1 PRRG2 MAS1L HMHB1 ZNF530 WFIKKN1 SUPT20H RHBG ZNF780B CPN1 PAPPA2 NANOGP8 NAV1 ZNF181 REV3L ANKS1A DPP4 PAK3 HOXA9 ATRIP TVP23B ITIH6 NEMF TIMM50 NUTM1 ITK YY1AP1 POC1A INMT SULF2 CABLES1 KXD1 CHRNA4 BCAS2 SPI1 TMPRSS6 RFC3 NCAM1 HNRNPA3 TTC29 TASL EIF5B SLC9A8 CREB5 TRIM26 ITGA4 HLA-B BTNL2 RAB31 ZBTB34 ZNF528 CHL1 FASN SPATA1 CDC25C CACNG1 EP300 ATAD5 YTHDF1 FBXO17 CEP152 THBS3 GTF2I KCNS1 ADGRB3 CD1A SWSAP1 CCIN PTK6 ARTN TPBG SERPINA6 SAP130 GPS1 GPN3 NOL8 CEP43 WDR47 IRX1 ADM2 SP1 SOX3 B3GNT5 AFF2 TSEN34 SRP72 INO80E ATP5F1D GNG3 ZFP69 CD58 ZFP37 DLL1 RBMS2 APOC4 MAPKAPK5 AAR2 ZNF211 VPS9D1 DNASE1L2 ZNF320 POU2F1 ACTL7B MYO5C CALU CENPM ARPC4 DPYSL2 MMP16 SLC22A7 B3GNT6 CUL7 CLCN1 PPIP5K2 ZMPSTE24 BTBD2 VIL1 MEIS2 SH3BGRL3 EEF1G STEAP4 PDZD2 ZDHHC6 ZNF565 ZNF543 ABCB5 RNMT FIP1L1 LDLR USP24 SHB SP2 CEBPA PLS1 BICRAL SLC6A14 CDC42BPA WNT6 GLYR1 STARD8 SENP6 PTCD1 SPATA6L PEX1 C6orf62 ZSWIM8 MAP4K5 NDST1 ARF6 MAPT CYP2W1 ASCL1 ATP2B1 ABCG8 GFI1 MEX3A PHF21B PKD1 GPRASP1 ANKFY1 APOA5 CHST7 SMARCA1 ZFHX4 ZNF285 SOX7 HOXB4 PHF20L1 RAPGEF4 GATM ERICH1 TMEM203 ZBTB1 CCKBR EIF2S3 PCK1 IBTK POGZ ART4 OR11A1 UTS2R DHX37 HOXB7 OR3A1 CERS4 NFKBIB CCL22 NEUROD6 KIAA0319L MAB21L4 ZNF667 UBE2D3 XRCC5 PTGES3 RAB3A TRPM1 SFPQ EML4 PTGIR OLFML1 ARL2BP OR10K2 TAP1 TBKBP1 ZNF263 SACS SRRM1 RASGEF1C RREB1 ZNF132 SHOX2 PATZ1 TPRA1 SPATA25 TNPO3 ACADM SRGAP3 AGFG2 LAT2 CPB2 HCN2 ADAM11 FGD4 LRP6 FAM32A CASP10 PRKX C4BPA TDRD6 ENTREP3 TRIO HNRNPA1 CD33 ZNF135 SLAMF8 BARD1 TTC31 TRA2A RND2 AVIL JADE3 MECP2 REPS2 CBARP SLC39A8 ARHGAP29 LY96 CAT USF2 SOX6 FANCC MIPOL1 WASHC4 TEDC1 PCNT KIF23 HLA-C ZNF197 UBE3A VSX1 COG5 C3AR1 CCT8 LYPD3 FAT1 TXNDC9 ZMYM4 RAB8A ZNF222 FNDC8 ADAM9 NCK1 NOTCH1 CHRM2 CCNH EVX1 SLC28A2 RHOBTB3 TJP3 ZNF302 BTBD6 KRT12 ATXN7 CEP44 ZNF573 TRAPPC6B SETD5 SNRPD1 CABP5 DCX ZNF823 RBBP4 CPN2 ZNHIT1 NLGN1 CHRNA3 DHX16 CLIP2 ZNF516 NAB1 EGFR C18orf54 PRM1 A4GALT ZNF813 PARP2 COL5A2 PRPF6 PLXDC1 ZNF583 ECSIT PCGF2 HEPACAM DENND6A GYS1 KRT32 PSTPIP2 GATAD1 ZNF544 PAX2 GAREM2 BIRC6 SPRTN ANO6 SLC25A47 IVL FOXA1 CD83 TAF5 IL4R ZFP64 HOXA4 PLEKHH3 TLR10 LRFN4 RUFY1 SLC7A11 F2 CENPU SMPDL3B SCRN1 SEH1L FRMD4A MCL1 TCEA1 RBMS1 FGA CACFD1 ZNF630 RTL8A ZNF254 CDHR5 NCOA2 GGN PRKRIP1 SLC6A8 DCAF7 LYAR NFAT5 FUT6 IQCC AR ICAM5 FBXL17 NES DRC4 ADNP2 MED17 CLIC3 HAO2 FARSA S1PR4 ZSCAN26 CCDC85A NFXL1 PFN4 CTNS KRT13 TMEM97 IL13RA1 MTDH MLH3 COL4A5 ODF2L ZNF486 WDR19 ZNF585A IMMT PRX P2RX1 TRIM9 LPAR5 LCE1A DPP7 ITGA3 RNF138 DES CAMSAP2 STX7 ATAD2B RBM24 DORIP1 IFIH1 YKT6 PLAAT4 MAGEA8 PPARD KIF2C MAP3K3 TRIM56 ZNF225 NUP153 ELP6 CHGA LRRC75B RPS6KA5 KBTBD2 BBS9 FLRT1 PCDH12 MRPL44 PTBP1 ADAMTS12 TAF1C KRTAP19-1 RTL6 BTG3 RNF25 CD2AP ACTB DNAJC10 CLIP1 FBXL12 NCOA1 CAPRIN1 MED13L PYCARD APOA1 SON DNAJC12 ZKSCAN7 DDX27 SUGP2 PLK2 ZNF468 SFTPC FBXO10 WASL ZFP28 ALDOB CEP63 RPE65 GLYAT CDKN2B BHLHE23 POLH RNF38 SPOCK3 GCFC2 DDAH2 LRFN1 IFNW1 DDX52 IQSEC2 AGO1 GAB4 FGF18 WDR18 PTGES2 COX10 LTBP3 TOP2A TTC21B MEP1B IFI44 ITGB8 TULP4 TRIM27 HMGB1 NUF2 PRSS23 WDR37 ALX4 BAG2 SRRM2 FCRLA ARL4C CREB3L4 PLA2G15 ARHGAP5 IP6K3 HEXIM2 CCDC112 NR1H3 NEIL3 KBTBD4 EVI5L SUSD4 ARHGEF10 CWC25 ZNF43 CLCF1 TRPA1 PMM1 PSG3 SRP68 CYP2E1 SPATA17 CUEDC2 CEP95 MAPKBP1 RPS5 WNT9B CD72 ZNF711 CCDC85B CCDC9 HAS1 MTRF1L ARHGAP35 FTH1 OAF HEXD ATP2A3 FASTKD2 C1RL LHX9 HPCAL1 LBP RCN3 CAST CRAMP1 GMEB2 STARD7 CNTRL NOX5 NGB JOSD1 AICDA CDCP1 ZIC5 ABCE1 CNKSR1 WAPL RFX7 SIRPD SAMD4B SUB1 ZNF578 TRIM28 MRPL42 TMOD3 UBA2 NAAA CDK2 ADAMTS6 ITIH5 GC GNS HPSE2 APBB2 CD320 FKBP10 CCDC86 USP21 NEU2 PNN DNAJC24 DUSP5 SLC16A2 CHST1 NOC2L CAMSAP1 SFSWAP IL23R LMO3 GCNT2 ASIC1 FAR1 KAZALD1 BTBD3 KLK13 APOB RAB5B NXPH1 EDIL3 ASTN1 ADRA2B ADAM7 NFKBIZ SEC24B CDC23 SALL4 S100A5 PPP2R5D CEACAM1 LDLRAD1 MEF2A ZNF92 CHRNB3 DMTN PTPN11 GPR150 PNKD ANAPC4 RAB43 GATA5 EVL ZNF397 PVRIG TBC1D5 EHF B3GNT8 ASXL1 TNFRSF19 ZNF681 RBM39 OR1A1 GLP1R JMJD8 BCL2L10 DHRS12 ZNF675 CERK HCN4 SLC35A5 GMPS ESRRB KRTAP5-1 TOX3 DPT PTGER3 BAHCC1 KCND2 MRPS12 HTR4 ADCY6 PTCH1 LRP12 SUMO2 KCNK2 IKBIP PRDM11 SEC31B UBA1 S100PBP CCDC88B RASA4 BCL2L12 CDH2 ZNF532 TMEM184C CORO1A OSMR RAVER1 PRRC2B NFIC ZNF480 PROSER1 RUNX1 SLCO2B1 TGFBRAP1 CNIH1 BICRA DGKB ESF1 UTRN NF1 RCC1L ICAM4 ZNF550 TARDBP SPTA1 EPN3 F5 ZNF568 PDE6D ANKRD36B RBM12B SPAG5 POMC MAST1 ZNF367 CNOT4 JADE2 LPGAT1 SEC63 IFT46 ZNF425 TCERG1 GUCA2A EVPL DAB2IP MST1R FOXB1 MORC3 TCF4 MICAL2 MSMB TOPBP1 POFUT2 SH2B1 SLC30A5 TLX2 NCSTN IFNLR1 MSL2 SHD PDPN ZNF266 DAAM1 ADAM20 PRSS22 LRRC17 POU4F1 SARNP PARVG CPD DNAAF2 GRN MIS18A TOP2B FCRLB CYP27C1 ATP8B1 SLC18A3 P2RX2 KHSRP CYP3A4 VPS45 SLC25A1 PCP2 ZNF253 NUFIP1 MS4A3 CASP4 MAU2 PRG2 NAA11 MYO15A MED24 AGPAT1 CRMP1 PLXNC1 DERL2 DKK4 TLX1 ERLIN1 MECOM CCDC138 TERF2 MED1 GID4 NANOG RTEL1 CYLD RPF1 AREL1 ZNF559 UCP3 TYK2 CMAS NPR1 ZNF799 ZNF141 ADAM18 EN2 SMARCAD1 PCGF3 EMSY COL1A1 ZNF566 WDFY4 LDHD ETV1 IPO9

Column: 41419_2023_5788_MOESM3_ESM.txt--Unnamed_42
Caption: on five independent GBM expression datasets for all the human TFs [33] (Supplementary Table **S2**)  Supplementary Table S2
Genes (1047): SUV39H2 S1PR4 ZNF708 SIRT2 ZNF266 GP6 COX17 TBC1D9 PRTFDC1 TSKU R3HDM4 PKIA KMT5C ZSCAN25 NUDT4 MARK3 DBF4 FMO1 KLHDC8A MRGPRE ADAMTSL2 AHR KCNJ10 ZC3H7A ZNF613 ZBTB25 VPS39 KIF21A MYH9 ADAM7 LMNB2 ZNF580 DUSP15 FGF3 ASB8 TBL1X OGT CCNO SUPT3H GLI4 PRR3 TNFRSF19 NR6A1 SLC6A14 GPR173 USP28 ALKBH6 PPP1R13B IL12B GPAT4 OTC ZNF12 H1-7 MDGA2 RORC HNRNPA0 RGPD5 RNF213 ST14 ARID1A RHOG KIF20A PCMTD2 CDC14B APOBEC2 PAK4 PTPRO GPR153 ZNF771 ZNF750 DUSP26 APOLD1 GPR31 KAT6B CBFB ALG13 FGF23 PDE6H ANO9 KCNH2 GZF1 UBR2 BRD8 RESF1 LGALS8 METAP2 GNB5 ELN OPLAH SFT2D3 MAP3K1 GUCA2B MRPS22 DDX20 FBXO17 MTERF3 GLI1 E2F5 BPTF VIPR2 PRDM12 EMILIN3 NMRK2 KMO ADH1C GLMP SRPK1 LIMD1 SPHK2 FURIN DYNC2I1 ZNF496 DBF4B INTS2 ABO TPM4 FOXS1 ACTL6A SIN3B IFNB1 RAD54L FOXN4 CEACAM6 KRI1 ZIC4 KIF12 WASF3 ADGRG1 BUD31 TNNI1 RASSF2 SCYL3 KIF1B HSD3B7 VEZF1 CDK3 UQCRB TMEM259 BAG6 CDK10 FOXB1 CDC42BPA SPIRE1 CDCA7 HAUS6 PSMD7 MEX3A AKAP8 NANOGP8 ZNF404 ZNF562 LILRA5 KCNC4 DDRGK1 FGFR4 ASAP3 RBBP6 ST3GAL3 ZNF77 IER3IP1 CAST COL11A2 MAFA SCRIB ZBTB12 XIAP TFDP3 NES HMX1 ZNF565 GPLD1 NDC80 STOML1 KCTD15 FAM86B1 PCIF1 APOBEC3F NPR1 ATXN3L APOF PQBP1 ROBO4 EVPL SLC26A3 SCNN1A MAP3K4 DYRK1B PDCD11 ANOS1 HIPK2 SNCAIP KHDC4 KRT24 EDIL3 ADRA1D PFKFB3 DHTKD1 PBX3 DIO2 UBE2R2 PTBP1 WDR41 CSRNP1 ZNF44 MBD6 ZNF470 GAA CCL4 GLCCI1 ATP5F1D ASB13 KLHL14 EPYC PIGF TP53BP2 ITGA4 NLRP11 CD80 RASSF8 ABCC10 RTN3 PCSK7 PDIK1L ABCA7 SULT2A1 FOXD2 DOCK6 UAP1L1 RING1 ABCB11 SETD6 ZNF543 KDM2B PAK1 CHD7 PLP2 PPP2R5D CABP5 DGKA GALR3 ZNF431 CNR2 SIDT2 CPN1 GPN3 PKD1 VN1R2 THAP9 TRAPPC9 CYP17A1 PAK3 DNAJC13 SFSWAP SERPINA7 C1QTNF5 CILP2 TLX1 GMEB1 ZNF236 DOCK8 WWC1 TM7SF2 HEMGN ALKBH2 TRIB2 GTF2I CHRAC1 SLAIN2 ZNF551 TLR4 HRK ANKRD23 PRP4K CEP170 POU2F3 ZIC1 SOX2 FOXD3 CENPB FGA ZNF594 MYG1 ZNF99 BCL10 ARHGDIB ZCCHC14 ZNF471 PIK3R1 AKR7A3 CCR2 TREM1 SNX2 DMWD POGZ CIAO3 AMBP GRAMD1A NMD3 SLC41A1 ZNF621 ADD1 CCNK MLC1 NBPF20 NUP62 HTR1E WDR83 LMAN1L GRIA4 CDC45 DENND2B ZNF250 DENND4C CCL17 THBS1 C2CD4B SPIN1 UTP3 TMEM208 GINS4 STAU2 KMT2A ETFB COMMD2 SPART PRPSAP2 FGD5 CREB5 AGTPBP1 FBXL8 SUSD6 POMT2 TMC2 ERCC5 CDYL CYB5B SETD5 FABP1 USP4 GPR155 GAPDHS ATAD3C TASOR2 WRNIP1 CTPS2 ZNF689 SDK1 ZNF177 CARD16 CYP24A1 HES2 NFU1 FGG DDIAS CYC1 TRIM33 AAMDC DNAJB8 MYOD1 ZNF146 MAN2C1 MAPT AR PNPLA6 DZIP3 ZNF571 VRTN IDE SMPX EZH1 AOX1 SLC35C1 HNRNPM TAF4 ZNF304 XPO5 EMSY CLCN2 PKLR DDX54 TDO2 NELL2 DHPS DIS3L2 TCAP TWF1 CHAF1A CCDC97 ALKBH4 KRT71 IQSEC2 ELAVL1 H2AC13 RRAGC BAK1 CD79B CMTM7 ZNF783 PSMA8 FHIT TP53RK WDR12 ACMSD ZNF589 DOLPP1 MEX3B IKZF1 CXCL1 DCHS1 ZNF566 ANKAR RNF24 RSPH6A CDC25C CST8 COL24A1 RBM10 BICD2 HOXC13 CHRNG PLXNB1 SH2B3 HSDL2 GSDMA MGRN1 EMX1 MAZ NPAS3 SPINK4 TFPI2 H4C4 FOXP1 MPHOSPH8 ACTN3 ZNF287 ATP13A4 CMAS TAS1R1 INSL3 SMG8 COL1A2 TADA3 AZIN1 SAYSD1 ATE1 ZNF558 PVRIG EHMT2 HJURP KCTD16 DPYSL4 HEY2 ANKRD2 FAM111A PRSS38 CWC25 IL17RC POU6F1 C2CD2 GFRA1 CCT8L2 MACROD1 CFTR RAX MND1 CLMP CD52 PRDM1 IQUB BCL2L14 HNRNPA3 TUBB3 GBX2 KLHL27 SUPT5H SLC17A4 FUT5 NSMCE1 PLIN3 PRAMEF8 BOD1L1 LHX5 RAG2 UBE2Q1 C20orf144 DPP7 PIH1D2 RNF220 PRTN3 EGR4 EPHX3 STMN3 DNAI4 ABHD17A KCNIP1 CPSF6 ALPL ANKRD26 IRX2 CREB3L1 TTC39C ZNF100 UTF1 ZNF256 TBC1D9B RBPJ RANBP3 SEC23B METTL3 SUCO SLC1A6 KREMEN2 MED12 BTG2 MTERF1 ZNF223 AGK HAX1 ZNF672 NKX3-2 F9 ITPR2 MDC1 PLCB2 ZNF585A GRK4 ACTL8 MBD1 CDS1 CEBPZ CLPTM1 LRFN1 SYNE4 KLF7 SLC4A5 C2CD5 MAU2 SLC35G1 ADD2 KDM6A ALDH7A1 ARHGEF2 VARS1 CLIP3 CHST8 CDV3 AGAP4 GP9 PTX3 PRRT1 MED1 LCE3D COMTD1 ARHGAP25 OSER1 BLM HPX CDC37 BTRC TRIM22 PLAGL1 PMEPA1 HECTD4 UNC93B1 ZNF688 PGBD2 RIPK1 ADORA2B DPF3 KIDINS220 UBE2J1 STRA8 PPP5C PDIA5 U2AF1L4 ZNF334 KRT19 KIR3DL1 CLEC16A LRP6 KRT222 ZNF181 ARHGEF5 GPNMB CISD1 ATG12 BRCA2 ZNF586 OR4D2 HNRNPH2 SASS6 ZNF273 ATP2B2 SMC4 WFDC13 PYDC1 CALML3 ADM2 SH2D4A RAB3GAP1 EPHA2 ANP32A SCAF4 SLX4IP CYLD SNRPF CDH17 CBL FGFBP1 HOXD3 PNN SH2B1 RBM39 NAT8 LCE1D IFNAR1 GATA1 ESRRB RCE1 PFN2 METTL16 ZHX2 TONSL MYBBP1A ADAM20 GIN1 EFS MGAT3 ZNF160 TNS1 DPH5 TRAP1 IL6ST PSENEN NEUROG3 VIM ALPP CLSTN1 HELLS ATP4B NR2C2AP MTMR11 ARL1 CHAF1B DOP1A EPPIN ZDHHC22 TMEM17 TTC21B PTGER3 NRBF2 ZBTB26 HEXIM2 ADAM18 ADAMTS12 ZNF202 HCFC1 CD5 SARM1 MON1A OLIG1 LMF1 FOXA2 SDAD1 MAP3K10 FBXO42 SEMA6C WEE1 DDX11 TIAL1 RHD SRC SLC26A6 UCN2 CD1E KCNS2 MRPS31 SENP6 PDHA2 RGS10 ARHGAP35 DHX35 KRT7 TYK2 ZNF143 ZNF442 MED6 TTI1 MEF2D KIAA1614 LRRC15 PHLDB2 MAST2 EGR1 THEMIS2 PODN PGM2L1 CCL25 IRF5 RAPSN CEP55 MCC CTC1 OBI1 SOBP ZC3H11A UTP20 RARG CBLN4 LUC7L2 NIPBL AFF4 GCC2 ZNF564 PLCG1 RGSL1 ZFAND5 NCKIPSD AQP6 SALL3 CHD5 ZIK1 CYP2C9 CCL27 LHFPL2 EIF2S3 SLC12A9 DDX42 LGALS2 TSTD2 TSACC PCSK1 TXNDC9 HNRNPH3 C6orf89 NCOA3 NUTM1 ZNF627 WIPF1 PALM2AKAP2 CCNL2 ORC2 VBP1 ZNF419 CYP4F8 CD83 THUMPD1 LIPA TCIM RPL5 RNF150 HSPB3 HHLA1 ACSM1 TMEM33 CLEC4M RBM42 FZD9 CHEK1 AFF1 FRMD1 VIL1 PRODH2 ECEL1 LYST CXCR6 ARPP21 AIPL1 CDC7 RLF PRL COG3 TRIM2 PLXDC1 PDCD2 KRTAP2-4 ADRA2B MAP4K5 KCNC1 USE1 ABCE1 SMPD4 AP1S3 ETV1 HNRNPL EHF STK36 DNM3 PTN RNF151 ZSCAN16 FRMPD3 LRP2BP DTNA SYT2 LYRM4 U2SURP RHOBTB1 CHGB ADRM1 VPS52 GIMAP4 HSD17B11 DBR1 ONECUT2 NOVA1 SLC27A3 ZNF518A MYH6 SSR2 RDH10 KDM4B ZNF500 EMP3 CCL15 BRIP1 BIRC7 ZNF606 TMEM178A KRT12 TUSC3 OR10R2 FOXN3 VKORC1L1 KLHL23 IFT140 FAM110A BLK CYP3A4 RBP3 PCDHB9 CEBPD HSPA8 TMEM161B CEP295 ZBTB3 ACP4 GNG4 HTR3A TBX15 TMT1B SPTBN2 WDFY4 ZNF26 ADISSP PACSIN3 ZNF222 KCTD20 PMP2 HLA-G GCC1 EPN1 L3MBTL1 TJP1 FZD1 KRT6A AARS2 ZBTB34 CCDC57 SMPDL3B INTS8 USP44 PHLDA1 OPCML ZNF75A ZNF254 TECPR2 RRM1 GNPDA1 CRYL1 EML4 EHMT1 ARHGAP33 MUC16 CASR ZNF462 PYY SREK1 MPZ SSX7 RNF8 CELSR1 ZNF544 MAP4K3 FES ZNF831 RAC3 LSM14A IFT27 PDP2 IL7R SUZ12 SNX6 DDX4 HCN2 PXMP4 ANXA11 LYNX1 UTP23 LY86 DPF1 CDC23 ZMIZ1 CASK FPR2 PLEKHA4 CLN3 MICU3 THOC2 DOT1L CUL3 MIS18BP1 HUNK PCF11 PYGO1 ANKRD27 SH3YL1 CELA3A SGMS1 TTC28 ASGR2 ATP2A3 CLDN3 METTL18 GUCA2A EDC4 LHB TOGARAM1 ZNF112 TDRD1 EIF4E2 DPP8 TUT1 ZNF227 ERH INSL5 GP1BB KATNBL1 BCORL1 TRABD OLFM1 SLC7A5 PC DSE HSF2 NET1 IFT57 ANTXR1 ZMYM6 TERF2IP STIP1 GCM2 PAX3 CRYBA2 AMER3 ALDH8A1 STON1 JUN EZH2 RANBP3L ZBTB9 GRIA2 CDIPT H1-8 UBTF MCL1 STC2 FOXC2 BRS3 LIMS3 KLF15 SKI SMNDC1 WAS CHRM5 ZC3H7B PHF20L1 CBFA2T3 MAPK13 ADNP TCF4 TANGO6 ZAN NUP153 CPLANE2 HNRNPD LANCL2 NOTCH2 TMEM18 HMGB1 BCL2L12 SNRK LRCH1 MAFF TNRC6C ZNF443 PGGT1B SLC25A12 AHSG SCGB3A2 MATK ITPR3 HPRT1 DCAF7 SLITRK2 NOCT NAP1L4 NUDT16 PEX1 NEUROG2 USP19 CPSF4 PRR30 GAB1 ORC3 GPBP1L1 ZNF816 HSPD1 FGF21 RAB11FIP5 TAS2R7 CDKL3 RBM19 GPC4 KCNJ6 GPATCH1 MSMB NEK8 RALGAPA1 PTPN11 HOXB8 OPRL1 CRAMP1 USP8 RBM26 ERBIN PDILT SHANK2 CASP8 LGALSL MNDA POLR3H ANXA9 ANGEL2 FYB2 ZNF711 HEBP2

Column: 41419_2023_5788_MOESM3_ESM.txt--Unnamed_43
Caption: on five independent GBM expression datasets for all the human TFs [33] (Supplementary Table **S2**)  Supplementary Table S2
Genes (1024): WDCP CTCF TCF7L1 ARMH4 CACFD1 CSN3 OR10H3 ARHGAP28 MUC5B KLRC4 CD2AP MAU2 DRC4 ADAMTS2 MPL COL6A3 TAF1A LAMC1 YBX2 CHL1 ARL4D RFC5 EVC2 GBP1 KCNK2 HNF4A CBLC ANO8 MSANTD2 POLDIP3 ILRUN NFRKB TMT1B HACE1 PNN ADAM20 PEX12 UPP1 USP49 WWP2 PM20D2 IQCC TH RAPGEF2 SHOX2 PDE8A TBC1D31 CYP27A1 PDIA6 C1QTNF5 KLF2 SPINT2 ACTR2 MMP13 ITGB2 SRRT SLC15A1 FBXL15 RRN3 TMEM161A SMG9 PNMA2 AKAP8 TGFB3 POFUT1 ASTE1 BRD3 AARS2 MBD5 SLC12A9 ZNF175 PHF1 CDK6 UNC119B CALD1 ADD3 ARSL ALG13 GRK2 WDR3 RALGAPA1 B4GALT5 HMGB3 SSB ARFGAP1 ZNF283 MAVS SUCO PDLIM3 HSPB9 ZBTB39 ADAM30 CD93 ILDR1 GPR68 MRC2 OSBPL6 RAD21 IKZF2 UCKL1 ZNF292 DCLK2 YTHDF1 TUBAL3 KRT14 KIR3DL1 CD1D BORCS6 BRSK2 CLXN CKMT1A OR11L1 GCNT1 KLK12 SP2 CACNG5 DVL1 AAAS IBTK ZNF428 RGS12 SLC51A POP5 DUSP5 KCTD8 PRPF31 ZNF621 GLCCI1 TMPRSS6 ZC3H11A ZNF350 TAF6L ARL4C SEL1L2 LMX1A PEF1 SSX2IP CASP5 CCNL2 APP IDO1 RIMKLB LOX MED13 KCNJ3 GABRP SELP CYP26B1 SALL1 TIA1 EXTL3 EID1 COL20A1 SPPL2B LHFPL6 DYNC2H1 TBL1X SLC19A2 DCAF7 RARA UBR3 PRLR CD1A MTBP PAXBP1 GALR3 SEMA5A RBM12B EIF3B TRAP1 KIDINS220 SERPINA7 LIMK1 TMED10 TANC2 RNASEH2A EVX1 BICRA RO60 RHBDL1 ADGRL1 PDE6A MAB21L1 ZNF92 DNAJC13 MICAL2 SPIRE2 RBBP6 MAGEA4 ZNF800 ELOB TIGD1 CHSY1 AANAT SMC4 MYT1 SPX OTOF ZNF747 TRPC6 MS4A14 ZNF585A PHF14 CDKN2AIP CRNN ST7L RYR2 PROZ DNAJB7 FOXJ1 EPB41 FOXH1 UBQLN4 CLDN16 ACAP3 BSN TOP2B PLA2G4A CRAMP1 ACVR2B PRKD1 EHD3 NIBAN1 ZNF587 KARS1 MND1 TREH ZNF37A RBM39 FOXC2 PLIN2 PITX2 PRICKLE2 VPS37A HYDIN TRNT1 IFT88 TSPAN3 PRRC2A NUDT18 ZNF440 UBR7 LPXN ZDHHC8 KLHL11 MEX3A PTPRC TNXB PDE4C ICOS A4GNT ACOT8 GPATCH11 SOX21 ABCC1 PHF3 AGER SET GCK PUS1 TRIM50 OR4X2 SLC17A6 LRP1B TRPM7 RNF125 LPAR3 CDSN EBF4 FCRLB LRRC42 CLEC4M ZNF512B STPG4 KATNBL1 SRSF7 ZNF211 CREB5 SETDB1 SERPINA6 ZNF577 VAX2 PMAIP1 PRR4 KCNB1 RCC1L PLCL2 DLX4 PBX3 TRIM33 TCF4 UBTD2 CCDC7 CEPT1 CRX RASGRP1 GNB1 YIPF5 AP4M1 SCGB3A1 KLF12 SACK1C NSDHL ABCC5 RAB23 ZKSCAN5 ANKRD17 ABCD1 CKM GOLT1B ZNF217 SIM2 HNRNPA0 CRCP FBXO46 RAPGEF4 SLC13A4 ZNF614 MGA ZNF573 PKN1 CRKL CEP192 ZNF551 RITA1 FEV GAA CDCA2 KDELR3 GNL3L ANXA2 GYS1 RARS2 CD3G TESC MTF2 RAP1A MIA2 CSTA STIL ZNF317 DECR2 DMXL2 DNAJB1 PRRC2C ARHGAP19 PIGR AZI2 JAM3 FKBP14 BECN1 PPP1R3B LMAN1L MNT U2SURP HEMK2 ZNF85 SPTSSA RAB11B TRPT1 MTF1 GARRE1 SPDEF DNTT CERS6 HPCAL4 ZNF582 SRP19 SP100 EPHB1 GJA1 CHRM4 HS3ST4 KIR2DL4 ZNF235 EVI5L ZNF225 BCL7A PARD6G G3BP1 TIGD7 DYNC2I1 ZNF711 IGFALS PAX9 NR2F1 H4C13 SEMA6B CHRNB2 NSD3 KIF21B CCDC82 IER2 USP24 CDX2 SUCLG2 MAPK8IP1 RBAK MCAM UBE2C CARD8 ADAMTSL2 BTAF1 ZNF3 GCNT3 EFCC1 PCF11 CLDN12 KDM4B HYOU1 NES FNBP1 BHLHE40 STRN CCL22 SLC4A5 FOXF1 YWHAB SNX12 ZNF576 DNMT1 NFKB2 TMEM145 ZFHX4 IK TOP3B HPX PIM3 CRABP2 FOXF2 IL18 SLC10A7 REST CNNM3 SH2B3 SLC22A7 ATAD5 SLC34A3 ZNF566 PRMT1 ZNF528 RAB40C SLC7A4 OSMR PPRC1 ZKSCAN3 PTPRA PYGO1 CD207 ADRA1D GRIK3 GPR52 LMNB2 MIS12 SCNN1A CYRIB ELMO1 RPP30 GSTA4 PKP1 NEK10 GLTPD2 NFAT5 TJP3 LAMTOR5 GPR158 GPR42 FAM162A NAA25 EBNA1BP2 ZNF627 GNA13 MACF1 H4C7 GPR150 ZNF426 ZNF678 CXCL17 GGA1 CTSS GSTT1 CREG1 MYO10 ZNF7 RNF10 PYGO2 AGPAT1 ZNF287 CILK1 FGB SMARCC2 IL6ST TMX1 AGO1 OR13A1 MXRA8 CLVS1 OR2K2 LRGUK AIRE HNRNPA2B1 KRAS RECK ZNF500 MAGEB1 TSPO2 CFAP126 COL6A6 ZNF177 LDHA FBXO17 XRN1 ITGAM CACNA1A WASL NDC1 SAAL1 RMND5A THAP11 DENND4C RBM25 MSL1 PTPN12 DPY19L1 P3H3 DRD4 DUSP28 SCRIB MGMT FGF19 CLDN1 NPBWR2 IL18BP MED12 CHRNA4 SMAD1 CYP3A43 ELMOD3 ALX1 LCN1 ZNF502 ATF7IP RALGPS1 GRIN2D RRAS POU4F3 FAM111A PRR15L FER AJAP1 ETFDH BRD2 AP1M2 PMVK ASH1L TAPT1 FBXL7 FGF22 EARS2 FOXD3 ZNF665 ZNF766 SLC38A9 MLYCD AIM2 SCUBE2 GRIA3 TTC32 CXXC4 PSMB3 ELAVL1 ILF3 FKBP7 NOB1 CHD7 KRT83 DLEC1 CMBL ZNF558 BRD10 ADAM2 PACSIN1 TMEM67 GRIK1 DDHD2 CCL3 KCTD15 ZNF764 BNIP3 DHX57 CRYBB3 SRRM1 MRPL51 SFTPA2 ZSCAN16 TIMELESS CELA2B GATAD1 ASB4 CIMIP4 LUC7L3 STAT2 PYCARD POR SV2B PRRX2 CTF1 RSRC1 RNASE4 UTP6 AGXT USP1 RRBP1 KPNB1 HES7 SYT10 DCAF12 PNRC2 SSBP2 PPP1R12C RHPN1 EMX1 CACHD1 BPTF PIKFYVE LEPROTL1 ELAVL4 KDM5B HOXB5 ZNF568 PRPSAP2 GZMM LYPD6 SOX13 MSRB2 MAD2L1BP RING1 ENKUR BACH1 HIP1R DDX27 ZBTB14 H3C7 CHEK1 HOXC8 METTL16 CSGALNACT2 ARPC5 MADCAM1 ADRB3 THUMPD2 ZFP3 SEMA6A BRINP3 NCR3 CMTM7 ZSCAN26 CLN3 APC PBK SARM1 NRM ZBTB35 GLP1R SLC25A32 HMGB1 KCNJ10 SEMA3F NET1 RBCK1 NPC2 ZNF304 NRF1 MSX1 GP5 ZNF266 HHLA1 ZNF134 SEPTIN4 KCNN3 CBFB RIF1 WDR19 DNAJC8 SERPINB1 CRP ADRB1 PIAS3 RABL6 WDHD1 STAU1 DNAI2 LTO1 RYBP MLNR ABCB1 FASN CLASP2 MYL7 NDC80 YIPF7 RAD9B CYLD RASD2 TCERG1 SLC2A6 COX6A2 KRT79 TFEB XDH PRC1 MAPRE1 BMI1 RPL36 ECPAS BIN2 APBB2 WFDC12 ABCA4 TMTC4 PEA15 STRN4 RSBN1 CPA2 FOXD4L1 OR5AS1 UBE2M TUBG1 ZNF197 HIPK1 CD8A NAA38 MCMBP FETUB ZNF91 CEBPG INTS14 SLAMF1 CHML KRT4 GRHL3 EMP3 DNASE1 DGKZ ZFP37 REPIN1 GGNBP2 TENT4B ZMYM4 ZNF491 NDUFA10 ZNF471 PSD TRIO NLRX1 TAF4 NKX3-2 NKTR NSL1 MRPL9 EVI5 ZNF572 RUNDC3A TATDN2 COX7A2L ZNF275 CCNF ADCY1 FUBP3 OR10S1 MICAL3 FHOD1 ZNF22 ZNF507 MEOX2 SPATA31H1 MARK1 NAT14 ADNP ELK3 ZNF776 CNOT1 NANOG OLIG2 TRPV6 AKAP9 BET1L CRY1 ABCB11 OVGP1 GOLGA4 MYH7 DCLRE1C PKLR SPNS2 ELL SOX9 KLF9 CLPTM1 TFAP2B CSTF3 RCOR2 SLC39A1 COCH ZNF418 C2CD5 TIGD3 NUP210L TFEC STK11 ZNF174 GOLGA1 FCRLA AP3D1 ENTREP3 CDC25B WDR5 FGF16 CFAP92 COQ4 ACTB ASCL1 POGZ BLNK ZNF599 SLCO4A1 TRMT13 RGL4 LDLRAD3 MTCH2 ZBTB37 MC3R CEACAM5 NXPE4 DGUOK PODXL2 MAP2K3 DET1 RGS10 TRPA1 ZNF302 ZNF354A HSF1 AGT MUC15 MYADM CKS1B DRAM1 CDKN3 CHRNB3 RABAC1 HTR2C SH2D3A IRF8 SLC50A1 LMTK3 PAXIP1 PEPD KNL1 DDX56 FZD3 WDR48 APOOL OLFML1 LILRB4 MDGA1 KAT7 TP53 C11orf16 NOTUM DEDD2 COX15 VPS13B ATP11A KIT TBC1D10A AR WDFY3 ARL3 NCDN HSPB2 DSCC1 TMEM33 UPF2 KBTBD4 FCER2 N4BP3 ADM2 SLC17A5 PHF21B TJP1 SZRD1 SHPK CENPE MBNL3 CRYGC HTR1B GOLGB1 SERPINB7 KRT222 DNAJC21 CYP2E1 NLRP7 CEP290 BCORL1 SS18L1 CD44 MTFR2 KDM3A ZCCHC10 GNAI2 SLC4A8 MAGEA10 DSCAML1 TRIM39 CGRRF1 ZNF550 POU2F1 EZH1 RNF215 LAMB2 FCRL2 KCNQ2 DNAH3 KIAA0825 TEP1 ZNF277 TBC1D25 C4BPB CLEC11A TINAG HNRNPC COL3A1 BACE1 NDOR1 ZNF770 KPNA5 ZNF285 GMEB1 HEYL DNAJC10 RSBN1L ZBTB48 PROX1 SLC39A10 FAM216A SYT7 CP NFYC STK33 SDE2 TTI1 PPP2R5D ZKSCAN7 UFSP2 MAFB AKIRIN1 LRRC4 LTA4H INSL3 KRTAP8-1 MVP SLC9A1 PPEF1 DVL2 ANKRD2 BIRC3 KLHL4 ZNF606 TLE5 TSKS KCTD4 ELP1 CPB2 MEF2A HMGA1 ZNF527 UIMC1 EPHA8 USP7 ZNF596 ZNF280C ZNF282 TTC3 ALDH3A1 IRS4 RBSN TPT1 PSMG4 NCOA2 APOL6 GRWD1 ZNF773 ANKRA2 TRAM2 KRT32 CDON FAM120C TRIM60 EEF2 KISS1R ANKRD13B ATN1 LCMT1 CYTH4 CNTN5 GNAT2 RPL7A ROR1 CDCA4 LY9 COX6C CASC3 NKX2-1 TRIM65 ADAM29 ARHGEF16 CIMAP1D RFC2 ZNF273 ZNF451 PEX1 LOXL2 C10orf88

Column: 41419_2023_5788_MOESM3_ESM.txt--Unnamed_44
Caption: on five independent GBM expression datasets for all the human TFs [33] (Supplementary Table **S2**)  Supplementary Table S2
Genes (1052): MDH2 C6orf47 MKS1 YIPF3 SCAI MUC7 ADGRG3 FXYD2 FUT1 RALGAPA1 JUND TM9SF1 POLR3C H3-3A PLSCR2 EN1 RORA SGTA SLC25A44 SOCS2 SOX3 EIF6 MFSD1 USP10 FGF6 SHF ZNF285 LUC7L3 ST3GAL1 ZNF559 CST8 MAPK11 TMEM201 COL4A1 MCL1 ZNF585A LTN1 NSD3 FAM222A RIPPLY2 STPG4 MAU2 TRIO POFUT1 UBAC1 ZNF358 HIC2 CHERP PRKAB1 PIP5K1A REV1 TNFSF11 TIMM13 ZNF2 IGFBPL1 AGRP PSMD7 STRIP1 ZNF100 CLPTM1 GK2 ADCY8 RBBP6 DHX35 PGF OR10V1 MAGED4B STK11 REXO1 ADCY1 FGG C1orf216 FGF19 TMED5 GMNN LIMS1 HOXC10 TNRC6C CEACAM21 MET ZBTB26 TESMIN CPSF3 MRGBP TULP1 MYNN GINS3 MAP2K7 ERCC5 POU2F1 TENT4A TRIM10 CARD16 SPSB1 FBXL18 PCDH9 LRFN1 OR1F1 CD44 LIPE ETV3 RSBN1 ANKFN1 RMI1 CELF3 ZNF641 ZNF763 CDKL2 DDX50 MYCL LYSMD1 SEMA4A ZNF791 MASP1 FUT5 OIP5 UBR3 DYM NKX1-1 ZNF546 APCS NEB ZNF415 ATXN2 CAVIN2 ESR1 MSANTD2 TJP2 ZNF582 CYTH4 OLFML1 ELF3 COG5 FOXC2 UCP3 IBTK RGL1 DPPA2 PMPCB THEM4 ZNF142 RPH3AL ZNF335 ARPC1B OSGIN2 ATMIN ZNF354B THRA PPP2R5E IL10RB RHAG SOST PATZ1 MTA3 ZNF614 HSPA5 RRAS NPC2 DENND1B ZFP62 MED9 EIF2AK3 APOC1 TMEFF1 REXO4 SUPT5H SEMA3C GJA4 CELF2 YBX2 URB2 FAM20B PABPC4 AFF2 GTPBP8 ADRB3 CSH2 FGFR1 RFNG LHX6 AQP2 LMX1B SHROOM2 FNBP1L BCL11A SGMS1 PIP4K2B BMI1 TMEM65 GSG1L ATG12 TMEM255B FADS2 PLA2G4B RPL19 PIK3R1 EPHA1 KLF9 BRD2 STX6 ARHGAP33 RANBP17 GNG13 NOS3 CSNK1G1 CCL25 CRTC1 AHDC1 RWDD3 NAV2 JRK SCIN HYAL2 NOVA1 ZNF253 TMCO4 RAN CREBBP GNE MAP4K3 TAS2R13 PXK CSTA PRR5 SEBOX PPFIA1 NFE2L3 CPNE3 SLC24A1 ANG IGDCC4 KRTAP8-1 REPIN1 TRMO PPP1R13L CORO1B PCMT1 SH3BGRL3 CD164 FKBP9 TSPAN16 CIMIP4 KDM2B DTX3 KDM3A ZNF202 PARP14 ADRB1 ZNF10 NUDT14 RNF113B TCF4 CBX1 MGME1 CELSR2 NIBAN2 PHETA2 ZFP37 AKAP8L HSF1 EPHX1 LCE2B ZNF669 TAS2R43 ZNF107 HEMK1 SIK2 BOP1 SPEN PRDX4 NDUFS1 VEZF1 EMP1 LINGO1 ZNF516 SLC16A10 MYOG ZNF608 LYG2 ANP32B KERA CMIP KDM4B SCRIB NMRK2 ADAR RNF151 HIPK1 SENP8 CEP89 NKTR BIRC7 CPLANE2 PRDM13 ZNF407 BAG3 ART1 CHEK2 ALDOA NUP153 QSOX2 ABCB11 ZNF337 LY96 SS18L1 RNF216 MSANTD4 LAMC3 SETD7 NMB LIF ZDHHC3 EIF3F DYNC2I1 PTTG1 CCNF EPHB1 CRADD PTGS1 ASGR2 NUP35 SMYD5 NRP2 OLIG2 AVPR1B XRCC1 DNPEP VPS54 GOLM1 ADNP STOML1 TP53TG5 ADAM22 SPOCD1 TACC3 ZNF596 ODAM CBX7 PTOV1 PLEKHM2 HCLS1 RNF39 KIR2DL4 TIMM29 DPP6 BLTP3A CHD4 ZNF19 SPMIP9 H3C10 PACSIN1 DENND4C LSM7 TDRP C4BPB PDZD7 ESRRB ZNF221 LILRB2 KSR1 RDH11 FAM111A IL4R INTS2 IVD GALR3 BTRC TPGS2 ERICH3 ATP6V1B1 RBM5 ZC3H7B FOXO1 VRTN AGAP1 TRIM50 SENP6 MAPK6 SEPHS2 TRIM3 CSNK1G3 DOT1L OSR2 PAX7 RYR1 PKD2L1 CHRNG LMOD1 FOXA1 ITIH3 PRRC2A PICK1 GOLIM4 CLC NUP98 GDI1 ZFX PLA2G15 PAFAH1B1 COX10 ZNF99 NRXN1 GDF2 ZSCAN26 KMT5B MFAP4 TYMS LMF1 MYH2 PODXL2 TRIP10 UPK1A SYPL2 OR11H4 MCRIP2 FOXL1 HYCC2 STX12 PKNOX1 RORC HRH2 PRR30 ERCC2 GLMN TRO POLG2 MARF1 CHMP7 GOLGA5 ZNF777 MINDY3 MAGED1 PTMS TRIP6 PARVA ZNF12 H1-1 ABHD18 SAMD9L HCK ALDH3B2 SEC24D HOOK2 CLCN1 MYBL2 LPCAT2 GARIN4 FEV ARHGEF10 CHI3L1 CDHR5 NFIA ASCL2 GRIA2 GARRE1 CDX1 ZNF529 SMOC1 ZXDC LHFPL6 UBOX5 H1-7 WDR1 CDK13 GTF2H1 GPR20 JUP ZC3H4 CHRND ARSJ P2RX2 IBA57 CD1C CLASP2 NETO2 AHSG HNRNPL MRPL58 ZNF18 NGF ZNF280A DSPP HSFY1 KIF17 LY6D DUSP12 SCAND3 BICDL1 CRCP TENM4 KIF20A TOP2B ZNF14 SGCG TAOK3 MCM10 GLE1 NARF PTGES CDCA5 GP1BB UBQLN2 CYP2F1 CEP170 MYL11 TSR1 HEPH FLT3LG GRM6 CENPE GFI1B RTEL1 ZNF140 GPR183 YBX3 MRPS25 KRT15 FAM3C MIP GRIK3 UBASH3A TSC2 F2 TMEM47 ALDOB HNRNPA1 HEATR5B NOC3L LYRM2 ATAT1 TIPE2 KRT33B CDCA3 KPTN OSM LAPTM4A NR1H4 HLA-DOB C3AR1 WAPL EML5 RAB25 UGT3A1 SLC7A8 SORCS3 ZNF446 ANKRD35 PTCHD1 TOP2A MAPK14 GPR25 ZNF239 GNAZ RAVER1 RAD51AP1 TMEM125 ZKSCAN5 JCAD TGIF2 CHRNA2 PDCD11 TIGD7 IGFL1 ZNF473 PNPLA6 HES1 BRD8 PLA2G2D IRF4 FKBP7 PRMT1 ACSBG2 ASGR1 CKM CXorf38 ZNF442 NCAPG2 SELENBP1 ALDH1A2 PAX3 RNF208 LRRC47 DISP3 TNFRSF17 PRSS53 C5orf34 GID4 ZBTB5 ZFP30 PRCP CNOT4 HERC1 MAP3K5 BLM POLR2F DIO3 TNNI3 RNF34 MID1 OR8J1 ZNF222 SCN3A GPR153 UTP20 NPTN TMEM268 SEC23B TRPS1 DGKQ ZNF547 ABCD3 DGCR8 MGST1 TIMCC PDE2A SSX3 CNGA1 EIF3B AGPAT1 C1D BAG6 HTR3A TGFBRAP1 TLR7 DAND5 DMP1 CIMAP3 ELP1 CACNG4 IGF1 UBR5 MRM2 PDPK1 STK36 BICRAL PTPN14 CLSTN3 NXT1 CREB3L4 HNF4A SMARCA1 TIAL1 BOD1L1 HNRNPH1 ZNF197 TMEM25 TFRC ZFP28 PRB3 RASA1 OGA PLEKHA2 CD6 HLA-F HOXA11 DNHD1 NAE1 CCNB1IP1 MAGEA10 DOCK5 RFC3 CNIH1 DCAF10 TENT4B FAIM2 TMPRSS6 AQP7 SCGB1D1 NEDD1 ST13 HSPA12B CCDC90B CD79A HOXA3 XRN1 CENPH TMEM145 SMO FOXL2 FANCD2 ZNF17 EPB41L3 RIC3 HLA-E TIA1 GRID2 PAX6 GPR52 SIAH1 CFAP61 F2R KRI1 SYCN CPQ DLX4 PPP1R26 GTF2I NIBAN1 CNGB1 SLC39A7 PTN ADCK5 PLAGL2 SERINC2 LRPAP1 AGTR2 ANAPC2 S100A11 ZCCHC9 TRIM9 APOA5 FZD7 ZNF500 TMT1A BNC2 GID8 FGF18 C1orf105 ZNF234 RO60 MTHFD2L VPS72 REG4 IL17D GABRR2 ADAMTS13 AIF1 BCAN DIS3 TKT ZNF425 ATF7IP2 CCDC9B FLI1 PROM2 NAGLU SLC41A1 P2RY4 ANKS6 NR0B2 FERD3L BSG VEGFC ALPK1 ZMYND8 ANTXR2 MEF2C CDH11 CRB1 ERCC6 ADAT1 C5orf22 FOXS1 SERINC1 CDC25A TRIM28 CPNE7 ZMYND11 KLK1 KRT14 SFSWAP ZKSCAN4 PLAUR ANXA9 FUBP3 MEPE CD93 ADAM30 GNAI3 RARG DDX59 CAPRIN2 MS4A6E TBCC ZKSCAN1 BRSK2 MCUB ELAPOR1 CYP20A1 ACVR2B SLITRK1 FBXO24 ITGA5 DDX42 HECTD3 SEZ6L2 RWDD2A CDH17 MC5R ZNF428 SETD5 BYSL TUG1 ERCC6L2 PKP1 GMIP ZNF154 NOCT SF3A2 FGFR4 RALBP1 ADAMTS10 MTPAP ITGA2B ZNF662 HIVEP2 STAM2 HEYL CNOT3 SETD6 PIGR AQP3 ZNF567 APOLD1 IFITM5 RNF14 KMT2A ILF3 FABP6 DAB2 KDM4A KIF3A GYPB MYCN RGS9BP IL37 SPTBN1 SDK2 TAF15 GATAD2A TLN1 TAPBP PHF20 CHST5 SFRP2 PASD1 EMX2 MYH13 CLCNKB SLC39A13 ZNF620 RHOBTB3 SMOX ZNF84 CSF2 RNF38 GABPA VGLL1 SKIC2 RNF180 ZNF703 C2orf68 ROBO3 PCCB MGA DBF4 ABI1 NUDT13 WNT6 ATAD2B LMNB1 DYNC1LI1 PLEK ZC3H18 BICRA HECA APBA2 VPS39 CLEC2B ZNF302 DHPS ZNF583 PLAT KLHL1 UGT2B4 ZC2HC1A MCM3 TMEM79 PCOLCE2 SUGP2 GRAMD1A S1PR3 PLCG2 KLHL42 OR4D10 ZDHHC7 OSBPL2 SLC30A3 PRPSAP1 DIAPH2 WASF1 TCIM HOOK3 NUP43 FBXO33 RAB27A CSMD1 NLRP10 KIR3DL1 DCC GP1BA IL36A RUVBL2 CHRNA1 MARK4 ZNF479 P4HA1 CCDC47 MX2 CTCF CAPZB TXNDC12 KRT33A SPIN2A CIMIP1 SYNE2 PEBP1 ABO CACNA1H EMP2 UBL7 FTH1 TNNI1 PHF20L1 NCOA7 SRP72 GDF10 CEBPE ITGB6 RC3H2 BTBD2 KIF15 ABCG5 ZNF304 KIF5A ART3 UGT2B7 LIME1 CRKL LARS2 NAT9 TIGD2 CMTM7 ADAMTSL2 TCF3 CBX6 SARM1 KRT6C BCL2L14 ZNF562 DNAJB14 EBF4 SCN2B HOXD1 IL17RA EMSY ELF4 ZFP3 HOXC9 BTG1 GPM6A MEX3B HCN2 C20orf144 TMX3 PRSS8 APC2 NXPH4 SNCAIP PM20D2 CDYL2 ADH6 POU4F1 RTL6 ARAP3 ATP8B3 MMACHC XPO1 CDH6 MXD1 CFL1 CSMD3 LYPLA1 ZNF721 LTBP1 EHMT1 DUS3L XK ZNF606 POC1A DMPK ZNF211 MYOD1 FSTL1 INKA1 ZNF701 PLEKHA4 SH2D2A COPE PDPR C2CD4B ZNF326 PUS7 FOXB1 PLOD3 NAA11 DLGAP2 SCG3 TGM5 APOL5 TXNDC9 ZNF43 HMGN3 ZMYM1 BUD13 RTL8C CCNP PARD3 UBE2D3 GEMIN6 CNTLN APBB2 LMO7 ANGPT1 SYT8 PBX3 GTF3C5 HK1 SLC49A3 BRWD1 DEPTOR AKAP6 THEMIS2 TBKBP1 PRAMEF8 RHOC EZH2 CTPS2 CHST10 ZNF16 EP300 TRPM2 NSD2 FSHB HIP1R SELPLG APOL6 KHSRP ZNF552 LCK AKAP1 ZNF134
